Source: Rummagene, which extracts columns of genes from supplementary tables. Genes are given as human symbols even where the study used another organism, and not in the table's order.

Genes (11): ATXN1 ATXN10 FMR1 HBB MADCAM1 MUC4 PDE4DIP TBP UBXN11 USF3 ZFHX3
Column: biology-14-00301.nxml-Table_5-Gene_Names

Genes (7): ANKRD11 CD19 FAM161A GRAMD1C SF3B2 TDG WDPCP
Column: biology-14-00301.nxml-Table_7-Gene_Names

Paper: PMC11940159
